Paper: PMC12132226 (part 10 of 10)
Gene lists read by software from the paper's tables and supplementary files (Rummagene). Names were converted to human gene symbols, whatever the organism studied; row order is not kept.

Column: media-4.xlsx-detection_of_mechanical_stimulu-Unnamed_3
Genes (13): LHFPL5, PIEZO1, PIEZO2, PKD1L1, PKD1L2, PKD1L3, PKD2, PKD2L1, PKD2L2, PKDREJ, TCAP, TMC1, TMC2

Column: media-4.xlsx-response_to_mechanical_stimulus-Unnamed_3
Genes (14): LHFPL5, PIEZO1, PIEZO2, PKD1L1, PKD1L2, PKD1L3, PKD2, PKD2L1, PKD2L2, PKDREJ, TCAP, TMC1, TMC2, USP53
